Gene lists read by software from the paper's tables and supplementary files (Rummagene). Names were converted to human gene symbols, whatever the organism studied; row order is not kept.

Genes (40): FURIN CLTRN CTSL TMPRSS2 TBK1 DPP4 SLC6A20 IFIH1 DPP9 LZTFL1 CLEC4M IRF3 NRP1 STAT3 OAS3 FYCO1 CD209 OAS1 IFNAR1 BSG IFNAR2 OAS2 PIKFYVE IRF7 XCR1 ACE2 ICAM3 TLR3 CCR9 TYK2 TICAM1 TPCN2 TRIM55 STAT1 UNC93B1 CXCR6 SERPINE1 IL1RN IL6 IFIT1
Column: 12967_2022_3737_MOESM3_ESM.xlsx-Supplemental_table_3D-Supplemental_table_3D_Functional_annotation_of_genes_from_Supplemental_table_3C
Caption: we identified 4788 hypermethylated in COVID-19 patients containing clusters of ≥ 5 CpGs spanning 572**3**  Additional file 3: Table S3. Summary of identified differentially methylated CpGs between COVID-19 patients and controls. A. All significant CpGs B. Variable description from Table S2A. C. Significant CpGs from genes previously described as COVID-19 important [1]. D. Functional annotation of genes from Supplemental table 3C

Genes (7): PSMB9 MAT2B ROCK1 ZNF789 MFHAS1 H1-0 MRPS2
Column: 12967_2022_3737_MOESM10_ESM.docx-0-RefGene_Name; 12967_2022_3737_MOESM9_ESM.xlsx-Supplemental_Table_8-UCSC_RefGene_Name
Caption: 2.43, 95% CI [1.58–3.6]; 2.29, 95% CI [1.49–3.53]; 2.62, 95%, CI [1.60–4.29]; respectively (Fig. **10**)  Additional file 10: Table S10. Description of the eight genes that are predictors of mortality. Data were collected from Gene Ontology (GO) to identify the functional annotation of each gene and recently published COVID-19 related articles to highlight the role of each gene in relation to COVID-19

Genes (26): CRHBP MFSD11 SH3PXD2B MYOG COL23A1 MAP2 SEC22B MAP4K5 SYCE1 ZNF541 KRT7 ACTL9 DEFB116 SPATS2L TRAF7 ZDHHC11 PTPRN2 PNMA2 RPL34 RSPO2 CHST8 MTNR1B PLLP DLGAP3 GRIK4 DEFB115
Column: 12967_2022_3737_MOESM8_ESM.docx-0-RefGene_Name
Caption: over four time points for 49 CpG sites that correspond to 27 genes (Fig. **8**)  Additional file 8: Table S8. Description of 27 genes from 49 differentially methylated CpGs between survived and dead patients over four time points. A summarized description of the 27 genes obtained from Supplementary Table 7B, collected from Gene Ontology (GO) to identify the functional annotation of each gene and recently published COVID-19-related articles to highlight the role of each gene in relation to COVID-19

Genes (18): ACTL9 PNMA2 ZDHHC11 MYOG COL23A1 DLGAP3 SEC22B SYCE1 DEFB116 DEFB115 MTNR1B ZNF541 KRT7 TRAF7 GRIK4 PLLP CRHBP SH3PXD2B
Column: 12967_2022_3737_MOESM7_ESM.xlsx-Supplemental_table_7B-Unnamed_18
Caption: patients who later died. In contrast, those who recovered showed the opposite scenario (Fig. **7**)  Additional file 7: Table S7. Summary of immune cell changes and differentially methylated CpGs between recovered and dead patients over four time points 7A. Immune cell changes between recovered and dead patients over four time points, 7B. Differential methylation of CpGs between recovered and died patients over four time points. The b_0, b_1, b_2, and b_3 coefficients correspond to the reference model parameters, where survival phenotype is used as a reference. The d_0, d_1, d_2, d_3 coefficients represent the differences between the reference model and the model parameters in the compared group (died). AveExprs refers to the average log2-expression for an individual immune cell proportion or CpG. The F column contains moderate F-statistics, P-value -raw p-value, and adj.P.Valu- Benjamini-Hochberg adjusted p-value. Other column variables are described in Supplemental table 2B

Paper: PMC9652914
